Paper: PMC10099689
Source: Rummagene, which extracts columns of genes from supplementary tables. Genes are given as human symbols even where the study used another organism, and not in the table's order.

Column: 13059_2023_2912_MOESM1_ESM.xlsx-Table_S2-Unnamed_3
Caption: selection in Tibetans. In total, 682 genes have been reported; however, only two genes (EPAS**1**)  Additional file 1: Table S1. The previous studies of Tibetans. Table S2. The reported genes under selection in Tibetans. Table S3. Sample information in this study. Table S4. Variant annotations. Table S5. Variant types. Table S6. Summary of TSNGs. Table S7. Summary of TSNSs. Table S8. Enrichment results using GeneORGANizer. Table S9. The enrichment results using specvar. Table S10. The enrichment result using metascape. Table S11. The enrichment result using DisGeNET. Table S12. The enrichment results based on GWAS catalog. Table S13. The enrichment results based on MGI database. Table S14. The Tibetan-enriched SVs. Table S14. The Tibetan-enriched SVs. Table S15. The introgression regions of archaic hominins in Tibetans. Table S16. The genotyping information of SVs
Genes (531): ABCD4, ABI2, ABTB2, ACE, ACO2, ACOT1, ACTMAP, ACVR1B, ADH7, ADM2, ADRA1B, ADSL, AFG2A, AGAP3, AGT, AGTR1, AGTR2, AGTRAP, ALG2, ALMS1, ALX4, AMY2A, ANGPTL1, ANGPTL4, ANKH, ANKRD49, ANO3, ARHGAP21, ARHGAP42, ARID3A, ARL15, ARNT, ARNT2, ARPC1A, ASTN2, ATF7, ATL3, ATOX1, ATP1A1, ATP1A2, ATP1A4, ATP1B1, ATP5MF, ATP6AP2, ATP6V0D2, ATP6V1E2, ATP6V1G3, BABAM2, BCL2, BECN1, BICDL1, BRD2, BRMS1, BTN3A1, C12orf56, C2orf81, C5, CADPS2, CALHM5, CALHM6, CAMK2D, CARF, CASR, CASS4, CATSPERD, CBX5, CCDC134, CCDC138, CCDC152, CCSER1, CD28, CDH1, CDH18, CDRT15, CENPM, CFH, CFHR1, CHMP4C, CHSY3, CLN5, CLYBL, CNBD1, CNPY4, CNR1, CNST, COL18A1, COL2A1, COL4A4, COPS5, COQ8B, COX10, COX19, CPSF4, CRAT, CRB1, CRIPT, CRTAC1, CSDC2, CSF2RB, CSF3, CSTF1, CTNNA3, CUL2, CUL3, CXCR4, CYGB, CYP17A1, CYP20A1, CYP2D7, CYP2E1, DCAF4, DDX19B, DESI1, DHRS7B, DISC1, DMXL2, DNALI1, DNMBP, DOCK5, DPF3, DSCAML1, DUS3L, DUSP11, DYSF, EDAR, EDN1, EDNRA, EDNRB, EFCAB11, EFNA5, EGLN1, EGLN2, EGLN3, EGR2, EHBP1L1, EIF4E, ELF2, ENTREP1, EP300, EPAS1, EPO, ERBB2, ERICH3, ESRP2, EXOC8, FAM124B, FAM162B, FAM209B, FAM9C, FANCA, FARS2, FASTKD1, FBXL3, FGF10, FHIT, FLI1, FLT1, FRAS1, FRMD4B, FSAF1, FSIP1, FXYD6, G3BP1, GAB2, GABRA1, GALNT14, GALNT17, GATA1, GBX1, GCC2, GCH1, GCN1, GDPD1, GLT8D1, GLYCTK, GNL2, GNL3, GNPAT, GNRH1, GPER1, GPN1, GPR84, GRB2, GSDMB, GUCY1B1, H3C3, H4C2, HBA1, HBA2, HBB, HBD, HBE1, HBG1, HBG2, HBQ1, HBZ, HCAR2, HDAC7, HIF1A, HIF3A, HIVEP2, HLA-DMA, HLA-DMB, HLA-DOA, HLA-DQB1, HMGA2, HMOX2, HOXC4, HOXC6, HSF5, HSPA5, HYOU1, ICA1L, IER5L, IFI27L1, IFNLR1, IGF2, IGFBP1, IGFBP2, IGFBP3, IL1A, IL1B, IL22RA1, IL6, IMPA1, ITPKC, ITPRID1, ITSN1, JUNB, KCMF1, KCNT2, KCTD12, KCTD9, KDM4A, KDM5A, KDR, KIAA0319L, KLF2, KLF8, KPNA5, KRTAP21-2, L3MBTL2, LBR, LDHA, LEP, LGALS12, LIMK2, LIMS1, LMBR1L, LRRC3B, LRRN2, MAFK, MAGI2, MAL2, MAMDC2, MB, MBNL1, MCHR1, MDH1B, MDM2, MDM4, MEAF6, MFN2, MGAT1, MICAL3, MIGA1, MIIP, MLC1, MLLT3, MMP2, MOV10L1, MOXD1, MPG, MRM3, MRTFA, MTHFR, MTMR4, NAGA, NAGLU, NAIF1, NAT8, NBEAL1, NCDN, NCF4, NDST4, NEK4, NEK7, NEK9, NEUROD2, NF2, NFAT5, NFE2, NGB, NKD1, NMB, NOB1, NOS1, NOS2, NOS3, NOTCH1, NQO1, NR2C1, NR2C2, NRP1, NRP2, NRXN1, NT5DC2, NUDT6, NUMBL, OR10R2, OR10X1, OR6Y1, OTX1, PACC1, PAG1, PAIP2B, PALLD, PANX2, PAPPA, PAPSS1, PARP1, PATZ1, PBRM1, PCDH7, PCSK5, PDE1B, PDE3B, PDGFA, PDXP, PDYN, PEX7, PGAP3, PGF, PHETA2, PHF19, PHF5A, PIGF, PIK3C2B, PIK3CA, PIK3CB, PIK3CG, PIK3R1, PKLR, PLCE1, PMP2, PNMT, PNRC1, POLR2A, POLR3H, POU2AF2, POU2AF3, POU5F1, POU6F2, PPARA, PPM1E, PPP1R1B, PRDM11, PRDM13, PRELID2, PRKAA1, PRKAA2, PRKCE, PRMT7, PRR11, PRR22, PSME2, PTEN, PTGIS, PTPA, PTPRD, PTPRK, RAB31, RAB35, RAD51B, RALGPS2, RANGAP1, RAP1A, RAPH1, RARB, RASSF2, RBFA, RBKS, RBMS2, RBX1, RDH12, REN, RENBP, RFX3, RFX7, RHOQ, RIT2, RNF10, RNF139, RNF144A, RNF182, RNF185, RNF43, RPGRIP1L, RPL34, RPL8, RRAS2, RSPH4A, RSPO1, RTF2, RWDD1, SALL4, SATB1, SBNO2, SCIN, SCUBE1, SELENOO, SENP1, SENP2, SFI1, SHISA8, SIRPA, SLC10A5, SLC12A4, SLC25A25, SLC37A4, SLC4A1AP, SLC52A3, SLC7A6, SLC7A6OS, SLC8A1, SMC5, SMG8, SMPD3, SMUG1, SMURF1, SNAI2, SNAI3, SNIP1, SNU13, SOCS5, SOD3, SORL1, SOX6, SP1, SP7, SPAG16, SPCS1, SPON1, SPP1, SPRTN, SPRY1, SPRY2, SPRY4, SPTLC1, SREBF2, STAB1, STAMBP, STARD3, SUMO3, SUPT3H, SUPT7L, SYT1, TBK1, TCAP, TCF7L2, TEAD1, TEF, TENM2, TERT, TEX14, TEX9, TF, TFAP2E, TFCP2, TGFA, TGFB1, TGFBR3, TH, TLCD3A, TMEM106C, TMEM116, TMEM182, TMEM25, TNC, TNF, TOB2, TOX2, TPRKB, TRABD, TRAF1, TRIM37, TRIM52, TRIM67, TRPC6, TSC2, TSC22D2, TTLL3, TUBA1B, TUBA1C, TUBGCP6, UBAC1, UBE2G2, UQCC5, USP2, VDR, VEGFA, VEGFB, VEGFC, VHL, VPS11, VPS13D, VPS53, VSX2, WDFY1, WDR91, WNT7A, WWP2, ZBTB22, ZBTB49, ZC3H11A, ZC3H7B, ZFAND1, ZFAND2A, ZFYVE1, ZHX2, ZMYM4, ZNF251, ZNF34, ZNF385A, ZNF512, ZNF532, ZNF592, ZNF638, ZNF7, ZNF827, ZUP1

Column: 13059_2023_2912_MOESM1_ESM.xlsx-Table_S6-Unnamed_4
Genes (168): ABCC4, ACACA, ACSS2, ADAMTS17, ADGRV1, ADH7, ADORA1, AK3, APBA2, ARAP2, ARL15, ASB10, ATP13A3, BAG4, BICDL1, BSND, C1orf21, CAMKMT, CBLL2, CBX5, CDH13, CFHR4, CLCN3, CNTNAP2, COL4A4, COL4A5, CXCR5, DAB1, DCDC2C, DDRGK1, DEPDC1B, DHRS3, DISC1, DLGAP2, DMXL2, DNAH5, DNAJC10, DPP6, EGLN1, ENDOU, EPAS1, FAM171A1, FANCA, FBN3, FCGR2A, FGF10, FHIP1A, FOXJ3, FOXN3, FOXP1, FSTL5, GALNT17, GALNT9, GCH1, GFRA4, GLRA1, GLYAT, GOPC, GREM2, HADHA, HLA-DQB1, HS3ST5, HSD11B1, IDH3G, ITCH, ITPKB, JADE2, JAG2, KALRN, KCNAB1, KCNS3, KHDRBS2, KIAA1217, KLF7, KLHL28, L3MBTL2, LCLAT1, LGR4, LNPEP, LPP, LRCH1, LRP1B, MACROD2, MALRD1, MMUT, MOV10L1, MRPL23, MRTFA, MUC22, MYO1E, NAALADL2, NBAS, NCMAP, NEK7, NFAM1, NKAIN2, NREP, OAS3, OPCML, OR9Q1, PACRG, PBX3, PCDH15, PDE11A, PDE7B, PGD, PKD2, PNCK, POC1A, PPM1H, PRDM4, PRIM2, PRKCE, PTPRD, PUS7L, PWP1, PXYLP1, RAB40B, RAD51B, RANBP2, RBFOX1, RCAN1, REEP5, RILPL2, RSU1, RWDD1, RXFP1, SANBR, SBF2, SEPSECS, SETD1B, SLC4A10, SLC52A3, SLIT3, SP110, SSH2, STARD13, STPG2, STXBP3, STXBP5L, SUPV3L1, SYMPK, TARS3, TBX3, TENM2, TGFBR3, TLL1, TMEM132C, TMEM182, TOB2, TP53BP1, TRABD, TSC22D2, TSPAN9, UPK2, UPP2, USP40, VSNL1, WARS1, WBP2NL, WDPCP, XDH, XIRP2, ZBTB4, ZC3H12C, ZFHX3, ZMYND12, ZNF160

Column: 13059_2023_2912_MOESM1_ESM.xlsx-Table_S7-Unnamed_7
Genes (548): ABCC1, ABCC4, ABHD18, ABHD4, ABO, ACACA, ACAP2, ACBD6, ACSL1, ACSS2, ACTR3, ADAM22, ADAMTS17, ADGRV1, ADH1B, ADH6, ADH7, ADORA1, AFF4, AGBL1, AK3, AKAP6, AKAP7, ALDH6A1, ALLC, AMH, ANKMY1, ANKRD27, ANKRD28, ANO3, ANO4, APBA2, APLP2, APP, AQR, ARAP2, ARID3A, ARL15, ARMC1, ASB10, ATF2, ATIC, ATOX1, ATP13A3, ATP4B, ATP6V1E2, ATP8B1, ATP8B3, ATP9B, ATXN10, AUTS2, AVL9, BABAM2, BAG4, BCAS1, BCAS3, BCL9L, BICDL1, BORCS5, BSND, BSX, C16orf96, C1orf21, C6orf132, C8B, CACNA2D1, CACNA2D4, CAMKMT, CARMIL1, CATSPERB, CBX5, CCDC138, CCDC30, CCDC7, CCSER1, CDC37, CDCA8, CDH13, CDH20, CEP89, CFAP299, CFH, CFHR2, CGB1, CLCN3, CLCNKB, CLK4, CLPTM1L, CLUH, CNKSR3, CNTNAP2, CNTNAP4, COL14A1, COL4A4, COL4A5, COX7A2, CPNE5, CPXM2, CRIPT, CRTC1, CSMD1, CUX2, CXCR5, DAB1, DAZL, DCDC2C, DDAH1, DDR1, DDRGK1, DDX11, DEF8, DENND4A, DEPDC1B, DHRS3, DISC1, DISP3, DKK4, DLGAP1, DLGAP2, DMD, DMRT2, DMXL2, DNAH5, DNAJC10, DOK2, DPP6, DRAM1, DSCAM, DTD1, DTWD2, EBF1, EDARADD, EFHD1, EFNA5, EGLN1, EGLN3, ENDOU, ENOSF1, ENTREP2, EP400, EPAS1, EPHA6, ERAP2, ESYT2, EXOC5, EXOC8, EYS, FAM120B, FAM149B1, FAM171A1, FANCD2, FBN3, FBXO46, FCER2, FCGR2B, FCGR3A, FCRLB, FGD5, FGF10, FGF12, FGF14, FHIP1A, FIS1, FOXC2, FOXJ3, FOXN3, FOXP1, FRRS1L, FSAF1, FSTL5, G3BP1, GABRB1, GALNT14, GALNT17, GALNT2, GALNT9, GAP43, GAS7, GATB, GBP7, GCC2, GCH1, GDAP1, GFRA4, GKAP1, GLRA1, GLYAT, GM2A, GNG12, GNG7, GNPAT, GOLIM4, GOPC, GPR158, GRAMD1A, GREM2, GRM7, GTF2F2, HADHA, HBE1, HDAC4, HHAT, HIP1, HLA-B, HLA-DMA, HLA-DQA1, HLA-DQB1, HLA-DRB1, HPSE2, HS3ST5, HSD11B1, HSPA6, IDH3G, IRAK4, ISCA1, ITCH, ITGAE, ITGB2, ITPKB, JADE2, JAG2, JARID2, KALRN, KANK1, KCMF1, KCNAB1, KCNC2, KCNK10, KCNS3, KDM4C, KHDRBS2, KIAA1217, KIF1B, KIF26B, KLF7, KLHL24, KLHL27, KRTAP4-7, L3MBTL2, L3MBTL4, LCK, LCLAT1, LGR4, LIMS1, LIN52, LINGO2, LLGL2, LMF1, LMNTD1, LNPEP, LPP, LRCH1, LRP1B, LSAMP, LUZP2, MACF1, MACROD2, MAD1L1, MAGI1, MALRD1, MARK3, MBD5, MCHR2, MCPH1, MDFI, MEAK7, MEGF10, METAP1, MGAT5, MICU3, MKLN1, MLC1, MOV10L1, MPPED2, MRPL23, MRTFA, MTUS1, MUC2, MUC21, MUC22, MXRA5, MYO1E, NAALADL2, NACC2, NAE1, NAGK, NALCN, NAPEPLD, NBAS, NCK1, NCMAP, NCOA2, NCOR2, NDUFA10, NDUFA7, NDUFAB1, NDUFS3, NECTIN2, NEDD9, NEK11, NEK7, NELL1, NFAM1, NFAT5, NKAIN2, NLRP8, NME8, NPAS3, NPSR1, NR6A1, NREP, NRXN3, NUP210, OAS3, OCA2, OPCML, OPRM1, OR2T34, OR51Q1, OR5B17, OR6Q1, OR9Q1, ORC2, OSBPL6, PACRG, PAK2, PAK5, PANX2, PARP3, PBRM1, PBX3, PCDH15, PCDH9, PCTP, PDE10A, PDE11A, PDE1A, PDE4D, PDE7B, PDZRN4, PEX13, PGAP4, PGD, PGLYRP2, PHACTR2, PHF5A, PIGF, PITPNC1, PKD1L2, PKD2, PLAG1, PLCL2, PLEKHG1, PNCK, POC1A, POLB, POLR2A, POU2F1, PPCS, PPM1B, PPM1H, PPP2R5B, PPP3R1, PRAMEF4, PRDM4, PRELID2, PRIM2, PRKCA, PRKCE, PRKD1, PROM1, PRR16, PTGIS, PTPRD, PTPRT, PUS10, PUS7L, PWP1, PXDNL, PXYLP1, RAB11FIP5, RAB40B, RAD51B, RANBP2, RANGAP1, RAPGEF3, RBFOX1, RBFOX3, RCAN1, REEP5, RELN, RERE, RETNLB, RFX2, RHOQ, RILPL2, RIMKLA, RNF213, RNF38, RNLS, ROBO2, RPAP2, RPL37A, RPS6KA2, RPSA, RPTOR, RPUSD4, RSPH4A, RSPH6A, RSU1, RTN4RL1, RTTN, RWDD1, RXFP1, SANBR, SBF2, SCYL1, SEC13, SEC31A, SELP, SENP7, SEPSECS, SERPINI1, SETD1B, SETD3, SF3A1, SFRP4, SHC4, SHISA6, SLC13A4, SLC22A25, SLC25A38, SLC25A4, SLC27A2, SLC27A4, SLC44A5, SLC4A10, SLC52A3, SLC67A1, SLC9A8, SLC9D1, SLIT3, SLX4IP, SMAD3, SMYD3, SNX29, SORL1, SP110, SPACA3, SPATA16, SPOCK1, SPP1, SPRTN, SRL, SRPK2, SSBP1, SSH2, ST8SIA1, STK32B, STPG2, STXBP3, STXBP5L, SUCLG2, SUPT3H, SUPV3L1, SUSD5, SYMPK, SYNPO2, TAFA5, TANC1, TARS3, TAS2R14, TBC1D1, TCF12, TCF20, TCF25, TCFL5, TDRD5, TEDC1, TEF, TENM2, TENM4, TFG, TGFBR3, TIPE3, TLL1, TMEM117, TMEM132C, TMEM135, TMEM182, TMEM247, TOB2, TOGARAM1, TOMM22, TOX2, TP53BP1, TPK1, TRABD, TRAPPC6B, TRARG1, TRDN, TREML2, TRIM26, TRIM44, TRIM67, TRNAU1AP, TSC22D2, TSNARE1, TSNAX, TSPAN9, TTLL8, TUBB3, TYW1, UMPS, UPF1, UPK1A, UPK2, UPP2, USP34, USP40, VCX3A, VPS13B, VSNL1, VWA5B1, WARS1, WARS2, WASHC3, WBP2NL, WDPCP, WDR41, WWOX, XDH, XIRP2, XPO1, YBX1, ZBTB4, ZC3H12C, ZC3H7B, ZFHX3, ZMAT3, ZMAT4, ZMYND12, ZNF160, ZNF276, ZNF415, ZNF479, ZNF710, ZUP1

Column: 13059_2023_2912_MOESM1_ESM.xlsx-Table_S14-Unnamed_11
Genes (28): APBB1IP, BANP, CAMKMT, CCDC146, CFHR3, CMC1, DOCK1, EFCAB5, ESRRB, FAM110B, FOXJ3, GRIK2, INPP4B, KCNMA1, KDM4C, MFSD8, MRTFA, PARD3, PKHD1L1, RASGEF1A, SMAD2, SPTA1, SRGAP3, STPG2, SVIL, TMEM247, TRPM3, ZFAND2A

Column: 13059_2023_2912_MOESM1_ESM.xlsx-Table_S15-Unnamed_2
Genes (22): AKR7A3, ANO4, BCL10, CERS6, DBX2, DISC1, EGLN1, EPAS1, FANCA, KTN1, PAPPA, PCNX2, POU2F3, PRKCE, SACS, SH3RF3, SMNDC1, SOCS4, SP4, TMEM201, TMPRSS4, ZFAND2A

Column: 13059_2023_Article_2912.nxml--Gene
Caption: top 10 TSNGs, in addition to the six previously reported genes (EPAS1, EGLN1, HLA_DQB1, L3MBTL**2**)  The top 10 selection signals in the Tibetan genomeEPAS1EGLN1HLA_DQB1TMEM132CATP13A3L3MBTL2SANBRSLC52A3KHDRBS2BICDL1
Genes (9): ATP13A3, BICDL1, EGLN1, EPAS1, KHDRBS2, L3MBTL2, SANBR, SLC52A3, TMEM132C
